Gene lists read by software from the paper's tables and supplementary files (Rummagene). Names were converted to human gene symbols, whatever the organism studied; row order is not kept.

Genes (20): MTPAP SLC25A45 ADAM17 IGF1R CCL2 DHRS2 TTBK2 TMCC1 RASA2 PARD3B NRP1 HSPD1 MT-ND5 SCG5 UBN2 SYNE1 PTBP2 MRPS28 XPR1 MUC20
Column: pone.0031388.pdf-1-GENE_SYMBOL

Paper: PMC3272033
